Paper: PMC11842595
Source: Rummagene, which extracts columns of genes from supplementary tables. Genes are given as human symbols even where the study used another organism, and not in the table's order.

Column: 41598_2025_90678_MOESM1_ESM.xlsx-Table_S1-Unnamed_6
Genes (116): ACER3, ADAMTSL1, ANKRD62, ANO3, APBB2, ARHGAP17, ASH1L, ATP13A2, ATR, BCR, BMAL2, C3orf38, CALCOCO2, CAMTA1, CCDC85C, CD274, CDH4, CDKN2C, CEP290, CHIC2, CHN2, CHODL, CNTN5, CRACDL, CTNNB1, DCLRE1C, DIS3L2, DSCAM, DST, EEPD1, EGFLAM, EML1, FAF1, FAM114A2, FANCD2, FNBP1, FRMPD2, GABRB3, GK5, GNG2, GON4L, GRIA1, GRIN2B, GRK2, GTF2IRD1, HCN1, HTR1F, IFI16, IL4R, ITPR1, KCNIP3, KCNMB3, KDM2A, KLF12, KSR2, MAP7, MAPK8, METTL9, MGST3, MKLN1, MSRA, MTG2, MYLK2, NWD2, OPCML, PALLD, PARD3B, PBLD, PCDH9, PCOLCE2, PEBP4, PGCKA1, PIK3CA, PLEKHA2, PLS1, PPP2R5E, PRDM6, PRKCE, PRKG2, PSD3, PTPRK, PTPRQ, QSOX1, RAPGEF3, RBPMS2, RNF180, ROBO1, ROBO2, SATB2, SCARA5, SCD5, SGCZ, SLC14A2, SLC5A12, SNF8, SNTB1, SS18L1, STK38L, SYN3, SYNGAP1, TAF5L, TAFA1, TASP1, TLE3, TMEM132C, TPX2, TRAPPC9, TRPC1, TUBAL3, UBE2QL1, ULK4, UNC13C, URB2, VLDLR, VWA8, WDR64

Column: 41598_2025_90678_MOESM1_ESM.xlsx-Table_S4-Unnamed_1
Genes (33): AACS, AGAP9, ANXA1, ARHGAP18, ATP1B3, B3GALT5, BACE2, CDON, CHEK1, EPB41L2, FEZ1, FIBIN, GK5, L3MBTL3, LGR4, MAPK8, MED13L, MSANTD2, MX1, NPY4R2, NRGN, RFX3, RORB, SLC37A2, TFDP2, TMEM132B, TMPRSS2, TRPC1, VLDLR, VSIG10L2, VSIG2, VSTM4, WDFY4

Column: 41598_2025_90678_MOESM1_ESM.xlsx-Table_S6-Unnamed_9
Genes (90): ADAMTS17, ADCY2, ALDH1A1, ANGPT1, ANKLE1, ANKRD26, ANO3, ARHGAP10, AUTS2, BACH2, C6orf132, CADPS, CDH4, CHN1, COL19A1, CORO2B, CPLX2, CRACD, CSMD1, DAB1, DENND5B, DIS3L2, DNM1, DNTTIP1, DPP6, DSC2, DTNBP1, DTWD1, EFCAB11, EFR3A, FBN2, FMN1, GABBR2, GABRB2, GFRA1, GFRA2, GLG1, GOLM1, GRAMD1C, HCN1, HDAC7, HTR1F, HTT, KCNJ3, LDLRAD3, LRRC38, LRRC4C, LRRC8D, MAGI2, MKLN1, MLKL, MORN5, MPZL1, MYO5C, NHSL1, NOSTRIN, NOTCH4, PAQR5, PDE3A, PDE4B, PDE4D, PLCB4, PPP1R16B, RASGRP2, RHOD, RIMS1, RIN3, RUNX1, RYK, SEC63, SIGLEC5, SLC41A2, SLCO2A1, SLITRK3, SLX4IP, SPATA20, STK39, TBC1D1, TBC1D9B, TECR, TENM2, THSD7A, TMEM255B, TMPRSS2, TRAP1, TRPM3, UMODL1, UPB1, WDFY4, WWOX

Column: 41598_2025_90678_MOESM1_ESM.xlsx-Table_S9-Unnamed_1
Genes (16): AMOTL2, ANAPC13, CDV3, CEP63, COMMD9, EPHB1, FJX1, KY, LDLRAD3, PAMR1, PRR5L, RYK, SLCO2A1, TF, TOPBP1, TRAF6

Column: 41598_2025_90678_MOESM1_ESM.xlsx-Table_S12-Unnamed_1
Genes (119): ACER3, ADAMTSL1, ANKRD62, ANO3, APBB2, ARHGAP17, ASH1L, ATP13A2, ATR, BCR, BMAL2, C3orf38, CALCOCO2, CAMTA1, CCDC85C, CD274, CDH4, CDKN2C, CEP290, CHIC2, CHN2, CHODL, CNTN5, CNTNAP2, COL5A1, CRACDL, CTNNB1, DCLRE1C, DIS3L2, DSCAM, DST, EEPD1, EGFLAM, EML1, FAF1, FAM114A2, FANCD2, FNBP1, FRMPD2, GABRB3, GK5, GNG2, GON4L, GRIA1, GRIN2B, GRK2, GTF2IRD1, HCN1, HEBP1, HTR1F, IFI16, IL4R, ITPR1, KCNIP3, KCNMB3, KDM2A, KLF12, KSR2, MAP7, MAPK8, METTL9, MGST3, MKLN1, MSRA, MTG2, MYLK2, NWD2, OPCML, PALLD, PARD3B, PBLD, PCDH9, PCOLCE2, PEBP4, PGCKA1, PIK3CA, PLEKHA2, PLS1, PPP2R5E, PRDM6, PRKCE, PRKG2, PSD3, PTPRK, PTPRQ, QSOX1, RAPGEF3, RBPMS2, RNF180, ROBO1, ROBO2, SATB2, SCARA5, SCD5, SGCZ, SLC14A2, SLC5A12, SNF8, SNTB1, SS18L1, STK38L, SYN3, SYNGAP1, TAF5L, TAFA1, TASP1, TLE3, TMEM132C, TPX2, TRAPPC9, TRPC1, TUBAL3, UBE2QL1, ULK4, UNC13C, URB2, VLDLR, VWA8, WDR64

Column: 41598_2025_90678_MOESM1_ESM.xlsx-Table_S12-Unnamed_2
Genes (184): ACYP1, ALKBH1, ALPP, ANP32A, ATIC, ATP6V0B, AVIL, BCL2L1, BCR, BHLHE22, BMAL2, C1QTNF8, C1orf141, C3orf70, CACNG7, CAMKK1, CAMSAP3, CARNS1, CASD1, CATSPERQ, CD274, CD63, CDKN2C, CEACAM4, CEBPZ, CEBPZOS, CEP135, CEP20, CHADL, CHCHD5, CLCF1, CLDN24, CNOT4, COL19A1, COQ3, COX4I2, CPLX2, CPSF3, CRACDL, CTDSP2, CTNNB1, CYP27B1, DCK, DEFB124, DGCR6L, DGCR8, DHRS7, DHX38, DIRAS3, DNAH6, DOK3, EEF1AKMT3, EHF, EMX2, EP300, EVPLL, EVX1, FAM135A, FAM168A, FAM193B, FBXL6, FCN3, FOXS1, FUOM, FZD10, GAS6, GGN, GGT7, GNAI1, GPR26, GPR3, GPRC5C, H4C11, HEBP1, HM13, HMX1, HTR1F, HUS1, ID1, IGLL5, IL23R, KCNIP3, KCNJ1, KDM3A, KIAA0408, KIF3C, KLK7, KRTAP10-11, L3MBTL2, LRRC46, LRRC9, MAP4K2, METTL1, MRGPRG, MRPL10, MSANTD4, MT2A, MYBPH, MYLK2, N4BP1, NCAPH2, NCK2, NF2, NIN, NTN3, NXNL1, OR6C76, OR7C2, PALMD, PCNX4, PGCKA1, PIEZO2, PLA2G4D, PLEKHM3, POLD4, POLR1B, PPP1CA, PPP1R14C, PRAP1, PRKCG, PSMG2, PTK2B, PYGM, QSOX1, RAD9A, RANBP1, RASGRP2, RBFOX2, RELCH, RPEL1, SCD5, SCRN2, SERINC2, SETD3, SETD7, SLC18A1, SLC25A52, SLC2A12, SLC38A10, SLC52A2, SLCO6A1, SLITRK3, SMPD3, SNRNP40, SNTB1, SPATA31D1, SPRED3, SRBD1, SS18L1, SSH3, ST3GAL3, STK38L, SUCLG1, SYNGR4, TANGO2, TBC1D10C, TFF2, TFF3, TLE1, TNFRSF13B, TNPO1, TPX2, TRIM42, TRMT2A, TSFM, TSLIG3C, TUBAL3, TXN2, UACA, UBE2QL1, VLDLR, VWA5A, VWA8, WSB1, YWHAH, ZC2HC1C, ZDHHC8, ZNF181, ZNF302, ZNF462, ZNF549, ZNF596, ZNF773, ZNF853

Column: 41598_2025_90678_MOESM1_ESM.xlsx-Table_S12-Unnamed_3
Genes (282): ACER3, ACYP1, ADAMTSL1, ALKBH1, ALPP, ANKRD62, ANO3, ANP32A, APBB2, ARHGAP17, ASH1L, ATIC, ATP13A2, ATP6V0B, ATR, AVIL, BCL2L1, BCR, BHLHE22, BMAL2, C1QTNF8, C1orf141, C3orf38, C3orf70, CACNG7, CALCOCO2, CAMKK1, CAMSAP3, CAMTA1, CARNS1, CASD1, CATSPERQ, CCDC85C, CD274, CD63, CDH4, CDKN2C, CEACAM4, CEBPZ, CEBPZOS, CEP135, CEP20, CEP290, CHADL, CHCHD5, CHIC2, CHN2, CHODL, CLCF1, CLDN24, CNOT4, CNTN5, CNTNAP2, COL19A1, COL5A1, COQ3, COX4I2, CPLX2, CPSF3, CRACDL, CTDSP2, CTNNB1, CYP27B1, DCK, DCLRE1C, DEFB124, DGCR6L, DGCR8, DHRS7, DHX38, DIRAS3, DIS3L2, DNAH6, DOK3, DSCAM, DST, EEF1AKMT3, EEPD1, EGFLAM, EHF, EML1, EMX2, EP300, EVPLL, EVX1, FAF1, FAM114A2, FAM135A, FAM168A, FAM193B, FANCD2, FBXL6, FCN3, FNBP1, FOXS1, FRMPD2, FUOM, FZD10, GABRB3, GAS6, GGN, GGT7, GK5, GNAI1, GNG2, GON4L, GPR26, GPR3, GPRC5C, GRIA1, GRIN2B, GRK2, GTF2IRD1, H4C11, HCN1, HEBP1, HM13, HMX1, HTR1F, HUS1, ID1, IFI16, IGLL5, IL23R, IL4R, ITPR1, KCNIP3, KCNJ1, KCNMB3, KDM2A, KDM3A, KIAA0408, KIF3C, KLF12, KLK7, KRTAP10-11, KSR2, L3MBTL2, LRRC46, LRRC9, MAP4K2, MAP7, MAPK8, METTL1, METTL9, MGST3, MKLN1, MRGPRG, MRPL10, MSANTD4, MSRA, MT2A, MTG2, MYBPH, MYLK2, N4BP1, NCAPH2, NCK2, NF2, NIN, NTN3, NWD2, NXNL1, OPCML, OR6C76, OR7C2, PALLD, PALMD, PARD3B, PBLD, PCDH9, PCNX4, PCOLCE2, PEBP4, PGCKA1, PIEZO2, PIK3CA, PLA2G4D, PLEKHA2, PLEKHM3, PLS1, POLD4, POLR1B, PPP1CA, PPP1R14C, PPP2R5E, PRAP1, PRDM6, PRKCE, PRKCG, PRKG2, PSD3, PSMG2, PTK2B, PTPRK, PTPRQ, PYGM, QSOX1, RAD9A, RANBP1, RAPGEF3, RASGRP2, RBFOX2, RBPMS2, RELCH, RNF180, ROBO1, ROBO2, RPEL1, SATB2, SCARA5, SCD5, SCRN2, SERINC2, SETD3, SETD7, SGCZ, SLC14A2, SLC18A1, SLC25A52, SLC2A12, SLC38A10, SLC52A2, SLC5A12, SLCO6A1, SLITRK3, SMPD3, SNF8, SNRNP40, SNTB1, SPATA31D1, SPRED3, SRBD1, SS18L1, SSH3, ST3GAL3, STK38L, SUCLG1, SYN3, SYNGAP1, SYNGR4, TAF5L, TAFA1, TANGO2, TASP1, TBC1D10C, TFF2, TFF3, TLE1, TLE3, TMEM132C, TNFRSF13B, TNPO1, TPX2, TRAPPC9, TRIM42, TRMT2A, TRPC1, TSFM, TSLIG3C, TUBAL3, TXN2, UACA, UBE2QL1, ULK4, UNC13C, URB2, VLDLR, VWA5A, VWA8, WDR64, WSB1, YWHAH, ZC2HC1C, ZDHHC8, ZNF181, ZNF302, ZNF462, ZNF549, ZNF596, ZNF773, ZNF853

Column: 41598_2025_90678_MOESM1_ESM.xlsx-Table_S13-Unnamed_1
Genes (98): ADAMTS17, ADCY2, ALDH1A1, ANGPT1, ANKLE1, ANKRD26, ANO3, ARHGAP10, AUTS2, BACH2, C6orf132, CACNA1E, CADPS, CDH4, CERS1, CHN1, COL19A1, COL5A1, CORO2B, CPLX2, CRACD, CSMD1, DAB1, DENND5B, DIS3L2, DNAJC15, DNM1, DNTTIP1, DPP6, DPYD, DSC2, DTNBP1, DTWD1, EFCAB11, EFR3A, FBN2, FMN1, GABBR2, GABRB2, GDF1, GFRA1, GFRA2, GLG1, GNAO1, GOLM1, GRAMD1C, HCN1, HDAC7, HTR1F, HTT, KCNJ3, KCNMB2, LDLRAD3, LRRC38, LRRC4C, LRRC8D, MAGI2, MKLN1, MLKL, MORN5, MPZL1, MYO5C, NHSL1, NOSTRIN, NOTCH4, PAQR5, PDE3A, PDE4B, PDE4D, PLCB4, PPP1R16B, RASGRP2, RHOD, RIMS1, RIN3, RUNX1, RYK, SEC63, SIGLEC5, SLC41A2, SLCO2A1, SLITRK3, SLX4IP, SPATA20, STK39, TBC1D1, TBC1D9B, TECR, TENM2, THSD7A, TMEM255B, TMPRSS2, TRAP1, TRPM3, UMODL1, UPB1, WDFY4, WWOX

Column: 41598_2025_90678_MOESM1_ESM.xlsx-Table_S13-Unnamed_2
Genes (146): ACR, ACSL3, ALB, ALDH1A1, ALDH3A2, ANGPT1, ANKRD50, AOC3, ARFGAP3, ARHGAP21, ATP1B2, ATP6V0A4, C2CD5, C6orf132, CASP10, CASP8, CASTOR1, CD68, CERS6, CFAP43, CHADL, CIART, CLCF1, CNMD, COL17A1, COL19A1, CRYBA4, CRYGS, CTNNB1, CYP26B1, DCK, DCLK1, DIP2A, DIPK2A, DLL3, DNAJC15, DPH1, DRC2, DSC2, DSCAM, DST, DTNBP1, DUSP2, DYNC1I2, EFR3A, EIF4A1, EP300, ESYT2, EVPLL, FAM13C, FAM89A, FBN2, FGF4, GARIN3, GRHPR, GRM1, GSTO1, HMX1, HOXC12, IRS1, ITGAD, KBTBD4, KCNIP3, KDM3A, KHDRBS3, KIF3C, KLF7, L3MBTL2, LDLRAD3, LRRC38, LRRC46, LRRC63, LTV1, MAZ, MCOLN3, MED7, MMP27, MRGPRG, MT1H, MT2A, MTPAP, MUC15, N4BP1, NBPF6, NDUFB1, NKX2-4, NOL4, NOPCHAP1, NVL, NXNL1, OR10R2, OSBPL7, PCNX4, PEX10, POLD4, POU2F1, PPP2R5C, PRAMEF14, PTK2B, PXYLP1, RASGRP2, RIC3, RIMS1, RNF187, RPS24, RYK, SAA1, SETD3, SF3A1, SKP1, SLC27A6, SLC5A12, SLITRK3, SNAPC2, SOX6, SPATA20, SUCLG1, SWSAP1, TBC1D12, TBCC, TCF7, TCHHL1, TET3, TFF3, TMC3, TMEM128, TMEM169, TMEM225, TP73, TPBG, TPX2, TXN, UBE2QL1, UPB1, URI1, VLDLR, VWA8, WNT7B, ZBTB8B, ZC2HC1B, ZFP2, ZNF28, ZNF296, ZNF454, ZNF485, ZNF503

Column: 41598_2025_90678_MOESM1_ESM.xlsx-Table_S13-Unnamed_3
Genes (227): ACR, ACSL3, ADAMTS17, ADCY2, ALB, ALDH1A1, ALDH3A2, ANGPT1, ANKLE1, ANKRD26, ANKRD50, ANO3, AOC3, ARFGAP3, ARHGAP10, ARHGAP21, ATP1B2, ATP6V0A4, AUTS2, BACH2, C2CD5, C6orf132, CACNA1E, CADPS, CASP10, CASP8, CASTOR1, CD68, CDH4, CERS1, CERS6, CFAP43, CHADL, CHN1, CIART, CLCF1, CNMD, COL17A1, COL19A1, COL5A1, CORO2B, CPLX2, CRACD, CRYBA4, CRYGS, CSMD1, CTNNB1, CYP26B1, DAB1, DCK, DCLK1, DENND5B, DIP2A, DIPK2A, DIS3L2, DLL3, DNAJC15, DNM1, DNTTIP1, DPH1, DPP6, DPYD, DRC2, DSC2, DSCAM, DST, DTNBP1, DTWD1, DUSP2, DYNC1I2, EFCAB11, EFR3A, EIF4A1, EP300, ESYT2, EVPLL, FAM13C, FAM89A, FBN2, FGF4, FMN1, GABBR2, GABRB2, GARIN3, GDF1, GFRA1, GFRA2, GLG1, GNAO1, GOLM1, GRAMD1C, GRHPR, GRM1, GSTO1, HCN1, HDAC7, HMX1, HOXC12, HTR1F, HTT, IRS1, ITGAD, KBTBD4, KCNIP3, KCNJ3, KCNMB2, KDM3A, KHDRBS3, KIF3C, KLF7, L3MBTL2, LDLRAD3, LRRC38, LRRC46, LRRC4C, LRRC63, LRRC8D, LTV1, MAGI2, MAZ, MCOLN3, MED7, MKLN1, MLKL, MMP27, MORN5, MPZL1, MRGPRG, MT1H, MT2A, MTPAP, MUC15, MYO5C, N4BP1, NBPF6, NDUFB1, NHSL1, NKX2-4, NOL4, NOPCHAP1, NOSTRIN, NOTCH4, NVL, NXNL1, OR10R2, OSBPL7, PAQR5, PCNX4, PDE3A, PDE4B, PDE4D, PEX10, PLCB4, POLD4, POU2F1, PPP1R16B, PPP2R5C, PRAMEF14, PTK2B, PXYLP1, RASGRP2, RHOD, RIC3, RIMS1, RIN3, RNF187, RPS24, RUNX1, RYK, SAA1, SEC63, SETD3, SF3A1, SIGLEC5, SKP1, SLC27A6, SLC41A2, SLC5A12, SLCO2A1, SLITRK3, SLX4IP, SNAPC2, SOX6, SPATA20, STK39, SUCLG1, SWSAP1, TBC1D1, TBC1D12, TBC1D9B, TBCC, TCF7, TCHHL1, TECR, TENM2, TET3, TFF3, THSD7A, TMC3, TMEM128, TMEM169, TMEM225, TMEM255B, TMPRSS2, TP73, TPBG, TPX2, TRAP1, TRPM3, TXN, UBE2QL1, UMODL1, UPB1, URI1, VLDLR, VWA8, WDFY4, WNT7B, WWOX, ZBTB8B, ZC2HC1B, ZFP2, ZNF28, ZNF296, ZNF454, ZNF485, ZNF503

Column: 41598_2025_90678_MOESM1_ESM.xlsx-Table_S14-Unnamed_4
Genes (153): AACS, AAK1, AGAP1, ANO2, ANO5, APOE, ASXL3, ATF6, BAG3, BCKDK, BIN3, BRINP1, BRIP1, BST1, CA8, CAB39L, CACNA1B, CAMK2D, CCDC62, CCDC82, CHRNB1, CLCN3, CLRN3, CNKSR3, CNTN1, COL13A1, COL5A2, CRLS1, CTC1, CTSB, CYP4Z1, CYRIB, DENND2B, DGKQ, DLG2, DNAH17, DSG3, DYRK1A, ELOVL7, FAM171A2, FAM184A, FBRSL1, FYN, GAK, GBA1, GBF1, GCH1, GPM6B, GPNMB, GPR19, GPR65, GXYLT1, HIP1R, HLA-DRA, IGSF11, IGSF9B, ING1, INPP5F, IP6K2, ITGA2B, ITGA8, ITIH1, ITPKB, KANSL1, KCNIP3, KCNIP4, KCNS3, KLHDC1, KLHL29, KLHL7, KPNA1, LCORL, LHFPL2, LINC02210-CRHR1, LRRK2, LTK, MAP4K4, MAPT, MCCC1, MCTP2, MED12L, MIPOL1, MUC19, MX2, MYLK2, NDUFAF2, NGEF, NOD2, NR1D2, NSF, NUCKS1, OCA2, ODAPH, PAM, PARP9, PLEKHM1, PLPP4, PLPPR1, PMVK, PRAG1, PRDM15, PRKN, PTPRD, RAB29, RBMS3, RETREG3, RIT2, RNF141, RPS6KL1, RTL9, SCARB2, SCN2A, SEMA5A, SETD1A, SH3GL2, SIPA1L2, SLC2A13, SLC39A8, SLC41A1, SLC50A1, SLCO1B3, SNCA, SP1, SPPL2B, SPTSSB, SQOR, SREBF1, STAP1, STK39, STX1B, SULT1C2, SV2C, SYT17, TBC1D5, TCEANC2, TCIM, THSD4, TMC5, TMEM163, TMEM175, TMEM229B, TMPRSS9, TPM1, TRIM40, TRPM2, TRPS1, UBAP2, UBTF, UNC13B, WNT3, ZDHHC2, ZNF789, ZP3

Column: 41598_2025_90678_MOESM1_ESM.xlsx-Table_S16-Unnamed_4
Genes (52): ADGRB2, AFF3, ANAPC4, AOC1, ASAP2, ASTN2, BANK1, BBX, CA10, CAMKV, CASR, CD226, CDON, CEP120, CTNNA2, DCC, DYNC1I1, EYA4, FAF1, FAM120A, FOXP2, GABRB2, ILRUN, IP6K3, ITPR3, KAZN, KCND3, KNDC1, LEMD2, MAML3, MLLT10, MRPS21, NMT1, NUMB, PLCG2, PPCDC, PRKCQ, SDK1, SEMA3F, SLC24A3, SLC25A13, SLC39A8, SNX13, SORCS3, SOX11, SOX5, SOX6, SP4, STAG1, UTRN, WDR70, ZCCHC4

Column: 41598_2025_90678_MOESM1_ESM.xlsx-Table_S17-Unnamed_4
Genes (28): ABAT, ADAMTSL2, ANGPT1, APBB2, CTDP1, DAZL, DLGAP1, FAM20C, GABRB2, GRM5, KCNC1, KCNG2, MCHR2, MGAT5, MSH2, MUC16, PCDH9, PGAP6, RBFOX1, SEC23IP, SELP, SLC7A9, SLC9A9, TAOK3, TEK, TFB1M, TNR, UMAD1
